Gene lists read by software from the paper's tables and supplementary files (Rummagene). Names were converted to human gene symbols, whatever the organism studied; row order is not kept.

Genes (40): FBN1, SMG6, SLX4IP, CBFA2T3, CCDC197, NOC3L, SPSB1, USP15, ZNF827, HAS2, FGGY, RERG, GATA2, ELN, ULK4, PIGL, GNAO1, MASP1, C12orf75, LPAR1, TNRC6B, MLH1, WWP2, ADAMTS8, HMCN1, TBX20, FGD5, PEX14, CCDC134, PRDM6, EDN1, FLNB, THSD4, AIG1, DCDC1, VTI1A, KALRN, ESR1, ADAMTS7, ANGPT1
Column: 41467_2022_32219_MOESM4_ESM.xlsx-Supplementary_Data_5b-Unnamed_5; 41467_2022_32219_MOESM4_ESM.xlsx-Supplementary_Data_7a-Unnamed_5; 41467_2022_32219_MOESM4_ESM.xlsx-Supplementary_Data_10a-Unnamed_5
Caption: Cohort demographics are presented in Supplementary Data **1a**  Supplementary Data 1-25

Genes (40): GATA2, EDN1, MASP1, ZNF827, HAS2, CBFA2T3, VTI1A, AIG1, RERG, WWP2, FLNB, NOC3L, ULK4, HMCN1, GNAO1, SMG6, ELN, CCDC134, FBN1, CDH13, JMJD1C, LPAR1, ADAMTS8, TBX20, TNRC6B, PRDM6, USP15, CCDC197, SLX4IP, FGD5, DCDC1, COL21A1, C12orf75, FGGY, ADAMTS7, ANGPT1, SPSB1, PIGL, ESR1, THSD4
Column: 41467_2022_32219_MOESM4_ESM.xlsx-Supplementary_Data_5c-Unnamed_5
Caption: Cohort demographics are presented in Supplementary Data **1a**  Supplementary Data 1-25

Genes (6): MASP1, FBLN5, ELN, PRKCE, PLCE1, LRRC69
Column: 41467_2022_32219_MOESM4_ESM.xlsx-Supplementary_Data_5d-Unnamed_5
Caption: Cohort demographics are presented in Supplementary Data **1a**  Supplementary Data 1-25

Genes (26): RPS10-NUDT3, FIP1L1, ACTN4, FES, ELN, CFDP1, MASP1, AFAP1, WWP2, LIN54, PDLIM5, FGF5, ADAMTS7, AP3D1, FBN1, HDAC9, MYH7, CCDC197, NOX4, HIVEP3, ATXN2, OSBP2, PLCE1, DISP2, TBC1D16, CTIF
Column: 41467_2022_32219_MOESM4_ESM.xlsx-Supplementary_Data_5e-Unnamed_5; 41467_2022_32219_MOESM4_ESM.xlsx-Supplementary_Data_7c-Unnamed_5; 41467_2022_32219_MOESM4_ESM.xlsx-Supplementary_Data_10c-Unnamed_5
Caption: Cohort demographics are presented in Supplementary Data **1a**  Supplementary Data 1-25

Genes (28): ATXN2, ULK4, MYH7, MORC2, HSPA4, RPS10-NUDT3, FIP1L1, HDAC9, ADAMTS7, CDKN1A, DISP2, LIN54, NOX4, FGF5, AP3D1, HIVEP3, ACTN4, TBC1D16, CCDC141, FBN1, PDLIM5, MASP1, PLCE1, WWP2, AFAP1, CCDC197, CTIF, ARHGEF40
Column: 41467_2022_32219_MOESM4_ESM.xlsx-Supplementary_Data_5f-Unnamed_5
Caption: Cohort demographics are presented in Supplementary Data **1a**  Supplementary Data 1-25

Genes (37): LPAR1, EDN1, KALRN, ULK4, ADAMTS8, THSD4, FBN1, MASP1, TNRC6B, HMCN1, CBFA2T3, GATA2, ELN, FGD5, PIGL, CDH13, NOC3L, SMG6, ZNF827, DCDC1, USP15, CCDC197, AIG1, TBX20, PEX14, HAS2, WWP2, RERG, SPSB1, PRDM6, ESR1, JAG1, ADAMTS7, GNAO1, FLNB, BLK, ANGPT1
Column: 41467_2022_32219_MOESM4_ESM.xlsx-Supplementary_Data_6b-Unnamed_5; 41467_2022_32219_MOESM4_ESM.xlsx-Supplementary_Data_7b-Unnamed_5
Caption: Cohort demographics are presented in Supplementary Data **1a**  Supplementary Data 1-25

Genes (34): GNAO1, SPSB1, EDN1, ADAMTS7, CBFA2T3, HMCN1, FGD5, JMJD1C, TNRC6B, CDH13, AIG1, DCDC1, SMG6, FBN1, THSD4, LPAR1, PIGL, TBX20, RERG, ZNF827, CCDC197, ANGPT1, NOC3L, ULK4, GATA2, WWP2, CCDC134, ELN, MASP1, FLNB, ESR1, PRDM6, ADAMTS8, USP15
Column: 41467_2022_32219_MOESM4_ESM.xlsx-Supplementary_Data_6c-Unnamed_5
Caption: Cohort demographics are presented in Supplementary Data **1a**  Supplementary Data 1-25

Genes (8): LRRC69, MASP1, CFDP1, LTBP4, PLCE1, SMG6, ELN, FBLN5
Column: 41467_2022_32219_MOESM4_ESM.xlsx-Supplementary_Data_6d-Unnamed_5; 41467_2022_32219_MOESM4_ESM.xlsx-Supplementary_Data_10d-Unnamed_5
Caption: Cohort demographics are presented in Supplementary Data **1a**  Supplementary Data 1-25

Genes (28): ACAD10, HIVEP3, SPSB1, FES, ADAMTS7, ELN, AFAP1, FBN1, WWP2, TBC1D16, MYH7, PDLIM5, ULK4, AP3D1, CFDP1, ACTN4, CTIF, HDAC9, PLCE1, DISP2, CCDC197, SPTBN4, FLNB, NOX4, MASP1, CDKN1A, COPS4, RPS10-NUDT3
Column: 41467_2022_32219_MOESM4_ESM.xlsx-Supplementary_Data_6e-Unnamed_6; 41467_2022_32219_MOESM4_ESM.xlsx-Supplementary_Data_7d-Unnamed_5
Caption: Cohort demographics are presented in Supplementary Data **1a**  Supplementary Data 1-25

Genes (20): FBN1, CTIF, HDAC9, HIVEP3, CCDC197, PLCE1, ACTN4, FGF5, DISP2, ULK4, WWP2, RPS10-NUDT3, MASP1, MYH7, AP3D1, COPS4, ADAMTS7, AFAP1, NOX4, SPTBN4
Column: 41467_2022_32219_MOESM4_ESM.xlsx-Supplementary_Data_6f-Unnamed_5
Caption: Cohort demographics are presented in Supplementary Data **1a**  Supplementary Data 1-25

Genes (22): HAS2, CFDP1, SVIL, ELN, ARHGAP22, CBFA2T3, GPX7, LTBP4, PLCE1, CDH13, FBLN5, GATA2, THSD4, ANO1, PRKCE, SMG6, LRRC69, ZNF827, PRDM6, ULK4, WWP2, MASP1
Column: 41467_2022_32219_MOESM4_ESM.xlsx-Supplementary_Data_9-Unnamed_5; 41467_2022_Article_32219.nxml--Closest_gene
Caption: Cohort demographics are presented in Supplementary Data **1a**  Supplementary Data 1-25

Genes (29): WWP2, JCAD, FGF9, ARHGAP22, CBFA2T3, MRPS6, SRR, LDAH, CDH13, SHISAL2A, PYROXD1, ABCC9, KCNJ8, BCAR1, SVIL, PLCE1, MASP1, EXOSC6, THSD4, PRDM6, SGSM2, ADAMTS9, FIGN, GDF7, GPX7, ZNF827, KCNE2, SLC5A3, CLEC18A
Column: 41467_2022_32219_MOESM4_ESM.xlsx-Supplementary_Data_9-Unnamed_10
Caption: Cohort demographics are presented in Supplementary Data **1a**  Supplementary Data 1-25

Genes (28): ERI1, WWP2, USP15, HAND2, NOC3L, FIGN, TNRC6B, THSD4, ABCC9, ASB2, ESR1, ADAMTS8, MPPED2, TAFA2, CBFA2T3, GNAO1, FLNB, SRR, HMCN1, KCNJ8, CCDC197, CLEC18A, MON2, FDFT1, ZNF827, PRDM6, C12orf75, ADAMTS7
Column: 41467_2022_32219_MOESM4_ESM.xlsx-Supplementary_Data_10a-Unnamed_6
Caption: Cohort demographics are presented in Supplementary Data **1a**  Supplementary Data 1-25

Genes (16): CLEC18A, KCNE2, GPX7, SHISAL2A, WWP2, SLC5A3, MRPS6, CBFA2T3, THSD4, ABCC9, SRR, ADAMTS9, ZNF827, KCNJ8, PRDM6, FIGN
Column: 41467_2022_32219_MOESM4_ESM.xlsx-Supplementary_Data_10b-Unnamed_6
Caption: Cohort demographics are presented in Supplementary Data **1a**  Supplementary Data 1-25

Genes (21): ACTN4, GDF7, MYH7, WWP2, TWIST1, CCDC197, ADAMTS7, LDAH, LRP1, LOXL1, CAPN12, SVIL, FURIN, FES, ASB2, BCAR1, PDLIM5, DISP2, POU4F1, MAN2A2, CLEC18A
Column: 41467_2022_32219_MOESM4_ESM.xlsx-Supplementary_Data_10c-Unnamed_6
Caption: Cohort demographics are presented in Supplementary Data **1a**  Supplementary Data 1-25

Genes (6): SRR, BCAR1, GDF7, SVIL, MASP1, LDAH
Column: 41467_2022_32219_MOESM4_ESM.xlsx-Supplementary_Data_10d-Unnamed_6
Caption: Cohort demographics are presented in Supplementary Data **1a**  Supplementary Data 1-25

Genes (42): CBFA2T3, FES, FLNB, SCAI, ANGPT1, WWP2, TBX18, TBX20, ELN, PLCE1, CTIF, FGD5, TMEM270, FBN1, ESR1, HMCN1, CCDC175, TNRC6B, USP15, MASP1, ELL2, TBC1D12, BLK, ADAMTS7, EDN1, SVIL, LOXL1, LIN54, ASB2, ANO1, SMG6, THSD4, PRDM6, HELLS, GATA2, NOC3L, DOT1L, AIG1, ULK4, ACAD10, SMTN, FGF3
Column: 41467_2022_32219_MOESM4_ESM.xlsx-Supplementary_Data_12-Unnamed_1
Caption: Cohort demographics are presented in Supplementary Data **1a**  Supplementary Data 1-25

Genes (106): ADAMTS7, THSD4, SLC5A3, ADAMTS8, PPIC, CENPV, CTSH, MTMR9, ZSWIM7, TWIST1, MON2, APPL2, CBFA2T3, NECAB1, AMH, ULK4, LRRFIP2, GDF7, CMTR2, ZNF827, SLC35G5, FGF9, FGGY, ACSM6, TC2N, MYH7, SRR, HAND2, PDF, SHISAL2A, KCNE2, MASP1, PRDM6, ADORA2B, ASB2, CCDC9B, C8orf88, FURIN, ESR1, LOXL1, DPH1, PIGL, KCNJ8, LRP1, C12orf75, MRPS25, POU4F1, CLEC18C, SF3B3, CLEC18A, SVIL, EDN2, FHL1, DISP2, TAFA2, TTC19, WWP2, NEIL2, ALDH2, CTRB1, GLRX, CAPN12, PCSK1, ADAMTS9, PDLIM5, TACSTD2, FES, GPX7, TUT4, FIGN, CYP2D6, CDH15, MPPED2, HECTD4, TNRC6B, ABCC9, ARHGEF40, HELLS, ACTN4, RINL, FDFT1, ERI1, BCAR1, SLC26A7, ALG10, NOC3L, GALNS, FLNB, MORC2, SNX2, TRPV2, NCOR1, ZFP1, ELL2, IFI27L1, PLEKHJ1, MRPS6, SNX24, TMEM116, CDH13, MORF4L1, USP15, MAN2A2, HMCN1, CCDC197, EXOSC6
Column: 41467_2022_32219_MOESM4_ESM.xlsx-Supplementary_Data_15c-Supplementary_Data_15c_Average_NES_of_eQTLs_mapped_to_candidate_genes_by_FUMA
Caption: Cohort demographics are presented in Supplementary Data **1a**  Supplementary Data 1-25

Genes (7): CCDC175, SCAI, TBC1D12, ADAMTS7, ACAD10, FES, TBX18
Column: 41467_2022_Article_32219.nxml--Gene
Caption: We prioritised potentially causal genes at significant loci using two complementary strategies: FUMA**3**  Most significant 30 genes associated with ascending and descending aortic distensibility (gene-based analysis using MAGMA v1.08 as implemented in FUMA v1.3.6)SYMBOLC2orf43MASP1PCSK1ELNRP11-758M4.1PI15LRRC69HAS2ZNF618PLCE1TBC1D12HELLSTMEM258SYT10ALG10BSTAT6CRADDFBLN5GOLGA8OLOXL1FESCFDP1RP11-77K12.1TMEM170ACHST6SPATA33SMG6SRRACTN4CAPN12

Genes (26): ABCC9, ANO1, EDN1, STAT6, THSD4, CBFA2T3, CFDP1, HIC1, PI15, GPX7, ZNF827, CHRNB4, TSR1, EPM2AIP1, KALRN, TACC1, SMG6, PRPF38A, PCSK1, SRR, PRDM6, ELN, PLCE1, HAS2, PREX1, TUT4
Column: 41467_2022_Article_32219.nxml--Unnamed_5

Genes (28): CHST6, ALG10B, CAPN12, SRR, ZNF618, TMEM170A, GOLGA8O, CFDP1, HAS2, ACTN4, TMEM258, LRRC69, HELLS, TBC1D12, CRADD, LOXL1, FBLN5, LDAH, PCSK1, PLCE1, ELN, STAT6, SMG6, PI15, MASP1, FES, SYT10, SPATA33
Column: 41467_2022_Article_32219.nxml--Unnamed_11

Paper: PMC9349177
